Gene lists read by software from the paper's tables and supplementary files (Rummagene). Names were converted to human gene symbols, whatever the organism studied; row order is not kept.

Genes (5): PPP1R15A, XBP1, ATF6, ATF4, DDIT3
Column: v1.xml-Table_2-UPR_Component

Paper: PMC9662188
